Gene lists read by software from the paper's tables and supplementary files (Rummagene). Names were converted to human gene symbols, whatever the organism studied; row order is not kept.

Genes (8): SPN, FCER2, CD200, CD81, CD22, ROR1, CD5, CD19
Column: 41598_2024_Article_64398.nxml-Table_2-Antibody

Paper: PMC11166639
